Source: Rummagene, which extracts columns of genes from supplementary tables. Genes are given as human symbols even where the study used another organism, and not in the table's order.

Genes (7): SATB1, HMGA2, ARID3A, ARID3B, PATZ1, HMGA1, CGGBP1
Column: gb-2013-14-7-r81.nxml--Unnamed_1
Caption: HMGA**1**  Spectral counts of substrate composition-specific nucleic acid-binding proteinsNameCGGBP1HMGA1HMGA2PATZ1ARID3BARID3ASATB1

Genes (291): POLR3B, MARCKS, RPA1, LUC7L3, MYBBP1A, POLR1C, RPS13, MSH3, HNRNPA1, RBM3, FGFBP1, CNP, SRP14, LSM6, LYZ, SYNCRIP, RPS14, EXOSC6, LIG3, SYNE1, DDX3X, CPSF7, POLR3C, UPF1, H1-4, RPS3A, H1-2, NONO, RPL15, DAP3, AUH, EEF1E1, NIFK, GEMIN5, POLD1, RBM28, RPL4, DDX3Y, SNRPD1, TFPI, STAU1, POLRMT, DDX5, LSM3, DDB1, RBM15, RSL1D1, TPM3, DDX56, DHX9, TARDBP, DDX28, RPS3, LARP1, TRMT2A, RPL22, TIAL1, HNRNPM, RPS17, HNRNPU, ACLY, ELAVL1, BANF1, SRSF7, DIS3, RPS15A, MRPS12, DDB2, BYSL, SNRPD3, HNRNPR, LIN28B, SNRPC, PARP1, PCBP2, DKC1, SNRPA1, PRPF8, SNRNP70, XRCC5, HMGA1, CPSF1, LSM1, RTRAF, RPL26L1, RBM19, SRSF1, SND1, RPL27A, LUC7L, HMGB1, CWF19L1, ASPH, KLF16, SSB, CIRBP, PNKP, RPS11, RPL8, EIF2S1, ZC3HAV1, NARS1, YTHDF3, TFB2M, RFC1, PRPF31, RPL26, POLG2, RPL5, EWSR1, PES1, TSLIG3A, DHRS2, POLB, RTCA, RPS25, RPL23A, TSLIG3B, RFC5, LDHB, RPS12, RFC4, SRSF9, HNRNPF, MGME1, EMG1, RFC2, LSM2, H1-3, TAF15, UHRF1, G3BP2, DDX1, ILF2, HNRNPDL, FOXK1, PRKDC, SSBP1, RBM4, SUB1, RECQL, HSDL2, IGF2BP3, PUS1, TRMT6, HMGB3, RPL18, RNMT, POLG, NUCLEOLIN, DDX18, RPN1, XRCC6, NOP16, RPL21, RPS9, RPLP2, CSTF2, TFAM, CAMK2G, ILF3, SOX15, DAZAP1, FXR1, IGF2BP2, RPS15, PTBP1, SRSF11, HSD17B4, EIF3M, PABPN1, DHX15, EIF2S3, NOC4L, TARS2, HNRNPA0, HNRNPAB, MRPS7, RBM14, CKAP4, MPG, PECR, MCM5, ZNF787, EHHADH, DDX17, RPS24, SRSF2, RPA2, TIA1, POLR3A, SLIRP, MSH2, RBMX, LLGL2, AKAP8, TOP1, SRP9, RNASE3, DHX16, ZFP91, HMGB2, HEXIM1, RBM27, RPS4Y1, PARP2, RPS4Y2, POLR3F, RPL27, MRM1, FTSJ3, HNRNPH1, CPSF6, SRSF6, LSM7, HADHB, KARS1, RPL19, ATP5F1D, NUDT21, H1-10, XRCC1, SRSF3, H1-0, DIS3L2, POLR2E, ASCC3, MSH6, GRWD1, YBX1, U2AF2, HNRNPA2B1, HNRNPD, ZCCHC3, RPL38, PTBP3, DECR1, IGF2BP1, EIF2S2, CHCHD1, CDC5L, NAA38, GTPBP10, SRSF5, SREK1, RPS4X, HNRNPA3, SHMT2, KHSRP, ESF1, NOP56, MATR3, PSPC1, RFC3, EIF2AK2, RPL35, CELF2, NOP9, DUS3L, PEG10, RBM42, MOGS, HARS2, RPS18, RNASEH1, HNRNPK, RPS2, ZC3H4, MRPL16, NSUN2, NXF1, RPL37, H4C13, RPL24, CGGBP1, IMP3, LRPPRC, HNRNPH3, RPA3, FUBP1, SMARCAL1, RPL3, YBX3, RBM39, SFPQ, GRSF1, API5, RPL17, RPL31, PUF60, TRIM25
Column: gb-2013-14-7-r81-S2.XLSX-affinities-allpvalues-Gene_name
Caption: (G), uracil (U), and methylated cytosine (mCG) resulted in 513 significant preferential affinities by **2**  Additional file 2Supplementary Table S5  Click here for file

Genes (214): EYS, PRKN, PPIL4, HTR2C, CTNNA3, FYB1, ABL1, MGMT, FHIT, LAMA2, DACH2, PHKA1, AFF2, WIPF1, ERBB4, NELL1, GRM1, CDH18, SGK3, ADAMTS20, S100PBP, EEF1A1, ARHGAP18, LOXHD1, LRRC2, UTP20, PTPRZ1, STXBP5L, ITPR2, LRRC39, CLVS1, CCDC110, TENM1, WDSUB1, DIPK1A, SLC17A1, PIK3C2G, NUP210L, RAD50, SUPT3H, HDAC8, KSR2, TOR1AIP1, DLG2, TAS2R39, DHX32, DSCAM, DZIP3, WWP2, THSD4, PTBP2, SPECC1, POLE2, MAP3K7CL, TANC2, SUSD4, DDR2, SCAF8, CHUK, RADX, SLC9A6, SLC25A21, BRINP1, TASP1, UTRN, DSE, LRP1B, ENOX2, PIK3R5, CHIA, CNTN6, RGS7, MAP3K7, RLF, RWDD1, SLC35F1, NR5A2, ASIC2, HEPH, SHROOM4, ZNF717, NTNG1, TBL1XR1, SELENOP, AAK1, POPDC1, GABRA3, NRK, IGF1, HMCN1, ANKRD17, DPYD, SLF2, AGBL4, TMCO5A, ST6GALNAC3, IPMK, FIG4, GRIK2, SIPA1L2, HMGCLL1, MEGF9, SLC22A15, OPRM1, FAF1, DOCK7, HBB, EDA, TAX1BP1, FSIP1, SLC44A5, SYNE1, AP3B1, GHR, PLCXD3, HS6ST3, GRIA3, CNTRL, MCTP2, MTCL3, PLG, NIPBL, CA10, CHIC1, NPSR1, LSAMP, TAF1A, GYG2, TAF2, VPS13C, ADGB, ESR1, RIMS2, ADAM22, FRK, DENND4A, PDE7B, SMAP1, NALF1, IL1RAPL2, ROBO2, CDH12, ARHGAP6, COL24A1, HHAT, RBBP6, RC3H1, KCNT2, BLM, IL1RAPL1, ZMAT1, DNAAF6, TCF7L1, C5, SERINC1, DNM3, ZSWIM5, MID1, ADCY2, NEK7, FBXL7, PDE4DIP, PTPRK, STK4, PEX3, CNBD1, ADIPOR2, AR, KCNH1, CRB1, MAN1A1, KIAA1958, PKIB, HS3ST5, TRDN, TMEM117, TBC1D23, STN1, BMP2K, BCKDHB, KHDRBS2, MAMDC2, MAP3K13, CCDC30, KIFAP3, C1orf141, PNMA3, CNOT8, FAM199X, NKAIN2, ERCC6, RNGTT, CTNND2, TAB2, HS2ST1, SENP6, ADHFE1, PASD1, SGCZ, DNAH14, ZBTB35, CCDC6, RALGAPB, USP25, MACF1, PACRG, CFAP210, FHL5, FAM184A, MAGEC3, FHL1, FGF13, MTHFS, ASTN2
Column: gb-2013-14-7-r81-S3.XLSX-YB1-targeted-genes-gene
Caption: DNA and RNA and to be involved in nucleic acid stabilization, transcription, and translation [**3**]  Additional file 3Supplementary Table S8  Click here for file

Paper: PMC4053969
